Paper: PMC12024564
Gene lists read by software from the paper's tables and supplementary files (Rummagene). Names were converted to human gene symbols, whatever the organism studied; row order is not kept.

Column: biomimetics-10-00201.nxml-Table_1-Unnamed_0
Genes (7): F3 F7 F5 F11 F12 F8 F10

Column: biomimetics-10-00201.nxml-Table_2-Fun
Genes (10): F11 F8 F12 F5 F10 ATP5PF F3 F2 F7 F9
